Gene lists read by software from the paper's tables and supplementary files (Rummagene). Names were converted to human gene symbols, whatever the organism studied; row order is not kept.

Genes (22): CIMIP1 SLC16A8 LIPC MMP9 TNFRSF10A RAD51 TRPM3 B3GLCT ABCA1 COL8A1 CFH ARHGAP21 CETP C3 CFI COL4A3 C9 TGFBR1 APOE CNN2 ACAD10 VEGFA
Column: OPO-40-140-s001.docx-3-Unnamed_0
Caption: discussed accordingly. A complete overview of the studies and references is provided in Tables **S1–S6**  Table S1. Overview of the association between phenotypic factors and the prediction to late AMD in prospective cohort studies Table S2. Overview of the association between demographic and environmental factors and the prediction to early and late AMD in prospective cohort studies Table S3. Overview of the top hits in the 34 AMD associated loci, as identified in the case‐control GWAS (Fritsche et al. 2016) from the International AMD Genomics Consortium, and their association with disease progression as described in the GWAS of the AREDS study (Yan et al. 2018), and several prospective cohort studies Table S4. Overview of the association between anti‐oxidative factors and the prediction of early and late AMD in prospective cohort studies Table S5. Overview of the association between immune factors and the prediction of early and late AMD in prospective cohort studies Table S6. Overview of the association between lipid factors and the prediction of early and late AMD in prospective cohort studies  Click here for additional data file

Paper: PMC7155063
